Paper: PMC8898905
Source: Rummagene, which extracts columns of genes from supplementary tables. Genes are given as human symbols even where the study used another organism, and not in the table's order.

Column: Table_8.xlsx-Sheet1-Supplementary_Table_S8_The_p-value_of_Kaplan-Meier_analysis_for_the_IL6_family_members_expression_and_OS_in_gliomas; Table_9.xlsx-Sheet1-Supplementary_Table_S9_The_amount_of_clinical_response_to_anti-PD-L1_immunotherapy_in_the_high-_and_low-_IL6_family_members_expression_subgroups
Caption: Click here for additional data file
Genes (9): CLCF1 CNTF CTF1 IL11 IL27 IL31 IL6 LIF OSM

Column: Table_7.xlsx-Sheet1-Supplementary_Table_S7_The_p-values_of_univariate_Cox_regression_analysis_for_the_IL6_family_members_expression_and_OS_in_gliomas
Caption: Click here for additional data file
Genes (8): CLCF1 CNTF CTF1 IL11 IL27 IL6 LIF OSM
